Paper: PMC5313378
Source: Rummagene, which extracts columns of genes from supplementary tables. Genes are given as human symbols even where the study used another organism, and not in the table's order.

Column: NIHMS793895-supplement-1.docx-2-Ensembl_ID
Caption: RIN score as a covariate in a subset of 57 samples (results listed in **Supplement**)
Genes (21): CCL2, CFAP44, FOS, IL1B, MRPS6, HSPA1B, KLF13, CDKN1A, SPNS2, CXCL8, EBF4, TNFAIP3, PNP, IGSF10, HSPA1A, DNAJB1, TNFRSF12A, ATF3, FIZ1, SERPINH1, TRIM41

Column: NIHMS793895-supplement-1.docx-2-Gene_Sym
Caption: RIN score as a covariate in a subset of 57 samples (results listed in **Supplement**)
Genes (21): HSPA1B, EBF4, TRIM41, SPNS2, TNFAIP3, HSPA1A, CXCL8, CCL4, FIZ1, MRPS6, ATF3, IL1B, FOS, TNFRSF12A, CFAP44, IGSF10, DNAJB1, PNP, SERPINH1, KLF13, CCL2

Column: NIHMS793895-supplement-1.docx-3-Ensembl; NIHMS793895-supplement-1.docx-3-Gene_Symbol
Caption: RIN score as a covariate in a subset of 57 samples (results listed in **Supplement**)
Genes (8): KLF13, EBF4, FER1L6, MRPS6, FIZ1, HSPA6, SPNS2, TMEM182

Column: NIHMS793895-supplement-1.docx-7-SUI_vs_NonSUI_in_top_34_genes_from_Table_2_in_maint_text_p_0_05_uncorrected_12
Caption: RIN score as a covariate in a subset of 57 samples (results listed in **Supplement**)
Genes (15): ZC3H13, NTM, ZNF254, SERPINH1, ZDHHC20, CCDC180, CFAP44, STAG3, SPNS2, FOS, NETO1, MRPS6, MCF2L2, MEF2C, FIZ1

Column: NIHMS793895-supplement-1.docx-8-Ensembl_ID
Caption: RIN score as a covariate in a subset of 57 samples (results listed in **Supplement**)
Genes (22): CCL2, EPHA1, CH25H, SERPINH1, SELE, HSPA1B, ZFP36, BAG3, RRAD, ADM, HSPB1, TNFRSF12A, DNAJB1, HSPA1A, IL1B, GBP2, FOSB, PNP, TNFAIP3, CXCL8, ATF3, CDKN1A

Column: NIHMS793895-supplement-1.docx-8-Gene_Symbol
Caption: RIN score as a covariate in a subset of 57 samples (results listed in **Supplement**)
Genes (20): TNFRSF12A, ATF3, CDKN1A, ADM, TNFAIP3, ZFP36, SELE, SERPINH1, HSPA1A, FOSB, IL1B, RRAD, CH25H, HSPA1B, EPHA1, HSPB1, DNAJB1, CXCL8, BAG3, GBP2

Column: nihms793895.nxml--Ensembl_ID
Caption: (ATP9B) was significant at p<0.1 after correction for multiple hypothesis testing (FDR adjusted p=0.087, **Table 4**)  Top 10 genes with evidence for differential exon usage in MDD and suicideMean normalized reads counts mapping to a particular exon bin (exon ID) for each group are listed in columns CON, MDD and MDD-S. LRT=Likelihood Ratio Test for comparing ~ sample + exon + exon:condition + age:exon + sex:exon as the full model vs. ~ sample + exon + age:exon + sex:exon as the reduced model (see DEXSEQ methods). Pvalue=uncorrected pvalue, padj=FDR corrected pvalue. Start/End=genomic locus start/end points in base pair units for a particular exon bin (exon ID). Width=exon length in base pairsATP9BMAST3EIF3KSNAP91GOLGA2P6, MTPAPSAT2HIVEP1TMEM9APOL2SGIP1
Genes (8): SAT2, TMEM9, SNAP91, MAST3, APOL2, EIF3K, SGIP1, ATP9B

Column: nihms793895.nxml--Gene_Symbol
Genes (21): HSPA1B, HSPA1A, ATF3, TNFRSF12A, CCL4, DNAJB1, SPNS2, TNFAIP3, CXCL8, KLF13, IGSF10, SERPINH1, CDKN1A, PNP, TRIM41, FOS, MRPS6, CFAP44, CCL2, IL1B, FIZ1

Column: nihms793895.nxml--Gene
Genes (9): ATP9B, SAT2, SNAP91, EIF3K, HIVEP1, APOL2, TMEM9, SGIP1, MAST3
